Paper: PMC12120764
Source: Rummagene, which extracts columns of genes from supplementary tables. Genes are given as human symbols even where the study used another organism, and not in the table's order.

Column: ADVS-12-2409040-s001.pdf-1-Gene
Genes (15): PAX6 GBX2 OTX2 NKX6-1 ACTB HOXC4 LMX1B EN1 HOXB4 PAX7 HOXA2 RPL37A NKX2-2 NKX2-1 LMX1A
